Paper: PMC10637533
Source: Rummagene, which extracts columns of genes from supplementary tables. Genes are given as human symbols even where the study used another organism, and not in the table's order.

Column: medi-102-e35881-s001.docx-0-ECD_genes
Genes (10): ATG5 ATG7 BECN1 CDC42 CDH1 CTNNA1 CYBB RHOA RNF146 RUBCN
